Source: Rummagene, which extracts columns of genes from supplementary tables. Genes are given as human symbols even where the study used another organism, and not in the table's order.

Genes (6): L1CAM CDH4 SEMA3A EPHA2 CDH1 SEMA3C
Column: v1.xml-Table_1-Gene

Genes (7): KRT18 CDH1 VSX2 PAX6 SEMA3A EPHA2 CRX
Column: v1.xml-Table_2-Antibody

Paper: PMC13664914
